Source: Rummagene, which extracts columns of genes from supplementary tables. Genes are given as human symbols even where the study used another organism, and not in the table's order.

Genes (5): TIMP1, SPARC, STC2, GAPDH, SRPX2
Column: 1477-7819-11-81.nxml--Gene; 1477-7819-11-81.pdf-2-Gene
Caption: The expressions of KAP1, TIMP1, STC**2**  Primers used in real-time quantitative PCRKAP1TIMP1STC2TALIN1SRPX2SPARCGAPDH

Paper: PMC3620905
